Gene lists read by software from the paper's tables and supplementary files (Rummagene). Names were converted to human gene symbols, whatever the organism studied; row order is not kept.

Genes (12): REL, NFKBIA, CDH5, VCAM1, RELB, ICAM1, CCL2, SELE, RELA, IL6, PECAM1, IKBKB
Column: jci-134-175057-s280.xlsx-Figure_7D-Gene_expression_mRNA_relative_abundance_for_DMSO_vs_GSK205_treated_HAEC_monolayers

Genes (9): TRPV4, ITGB1, TNF, CCL2, CCN1, VCAM1, NFKBIA, PECAM1, SELE
Column: jci-134-175057-s280.xlsx-Figure_9B-Gene_expression_mRNA_relative_abundance_for_TNF-alpha_treated_HAEC_monolayers_in_the_presence_of_DMSO_or_GSK101; jci-134-175057-s280.xlsx-Supplemental_Figure_10A-Gene_expression_mRNA_relative_abundance_of_HAECs_treated_with_TNFα_in_the_presence_of_DMSO_GSK101_or_Yoda1

Genes (7): CCL2, VCAM1, PECAM1, NFKBIA, ITGB1, TNF, SELE
Column: jci-134-175057-s280.xlsx-Figure_9C-Values_for_heat_map_of_gene_expression_mRNA_relative_abundance_levels_after_exposure_to_TNF-alpha_in_the_presence_of_DMSO_or_GSK101

Genes (7): IL9, CXCL10, CCL2, CXCL1, IL6, IL13, IL10
Column: jci-134-175057-s280.xlsx-Supplemental_Figure_11A_11B-Quantification_of_cytokines_relative_abundance_for_sham_and_LPS_treated_mice

Paper: PMC11213468
